Source: Rummagene, which extracts columns of genes from supplementary tables. Genes are given as human symbols even where the study used another organism, and not in the table's order.

Genes (7): CCND1, CDKN1A, CREB1, EHF, RABL6, TGFB1, TNF
Column: mSphere.00129-19-st006.docx-0-Upstream_regulators

Genes (155): A2ML1, ACSL1, ADAM9, ADIRF, AHNAK, AHNAK2, ALDH1A3, ANXA11, ANXA2, ANXA3, ANXA5, ARG2, AURKB, BAIAP2, C1orf116, C3, CALD1, CAV1, CAV2, CAVIN1, CD9, CHMP5, CKB, CLIC4, CNN3, COXFA4L3, CPNE1, CPPED1, CRABP2, CRNKL1, CSTA, CTSA, CTSD, CYB5R1, DDX60, DNAJC5, DPYSL2, DTX3L, EGFR, EHBP1, EHD2, EIF2AK2, EPPK1, ESF1, ETHE1, FAHD1, FAM3C, FN1, FOXK1, GBP1, GLUL, GOPC, GPRC5A, GSN, GSTK1, H1-0, HELZ2, HM13, HMGA1, HMGA2, HPSE, HSPA2, IDH1, IFI35, INPP1, INPP4B, ISG15, ITGB1, ITPA, KYNU, LACTB2, LAMA3, LAP3, LCN2, LCP1, LGALS3BP, LMO7, LYAR, MAOA, MAPRE1, MARCKS, MLKL, MOCS3, MX1, MYD88, MYH9, MYL12A, MYOF, NIBAN1, NNMT, NPC2, NSFL1C, NSUN5, NT5C2, OAS2, OAS3, OAT, PARP14, PCNA, PGAM5, PGLS, PLEC, PLSCR1, PMVK, POFUT1, PRMT3, PSME1, PSMF1, PYCR1, RAB11FIP1, RAB27B, RAD50, RIGI, RPA2, S100A10, S100A11, SAMD9, SAMHD1, SEC14L2, SERPINB5, SLC25A4, SLC26A2, SLC44A2, SMTN, SORD, SPATS2L, SQSTM1, SRI, SRXN1, STAT1, SVIL, SYNJ2BP, TAGLN, TCOF1, TFRC, TGM2, THBD, TMOD3, TMSB4X, TOM1L2, TP63, TPM4, TPMT, TRIM16, TRIM25, TRIP13, TRMT6, TYMS, UBE2S, UCHL1, UPP1, VAPB, XRN2, YWHAB, ZC3H11A
Column: mSphere.00129-19-st004.docx-0-gene_name; mSphere.00129-19-st004.docx-0-gene_ID

Genes (289): A2ML1, ACSL1, ADAM9, ADD1, ADIRF, AHNAK, AHNAK2, AKAP12, ALDH1A3, ANXA11, ANXA2, ANXA3, ANXA5, ARFGAP1, ARG2, ARMC6, ASNS, AURKB, BAIAP2, BASP1, BAZ1A, BUB1B, C1orf116, C3, CA2, CALD1, CAV1, CAV2, CAVIN1, CAVIN3, CCDC124, CCNB1, CD9, CDC123, CDC73, CGN, CHAMP1, CHEK1, CHMP5, CKB, CLIC4, CNN2, CNN3, COXFA4L3, CPNE1, CPPED1, CRABP2, CRNKL1, CRTAP, CSTA, CTSA, CTSD, CYB5R1, DCAF1, DCBLD2, DDX60, DHPS, DNAJB6, DNAJC21, DNAJC5, DPYSL2, DTX3L, ECI1, EGFR, EHBP1, EHD2, EIF1AD, EIF2AK2, EPPK1, ESF1, ETHE1, EVPL, FAHD1, FAM3C, FAS, FBXO22, FHL2, FHL3, FLOT1, FLOT2, FN1, FOXK1, FTH1, GALNT2, GBP1, GCLC, GFER, GLUL, GOPC, GPN1, GPRC5A, GRHPR, GSN, GSTK1, GSTP1, GTF3C4, H1-0, H1-1, HAGH, HCLS1, HECTD1, HELZ2, HM13, HMGA1, HMGA2, HPCAL1, HPSE, HSPA14, HSPA2, HSPA4L, IDH1, IER3IP1, IFI35, IL1A, IL1RN, IMPA1, INF2, INPP1, INPP4B, ISG15, ISOC1, ITGA2, ITGB1, ITGB6, ITPA, ITPR3, IVNS1ABP, KMT2C, KPNA2, KTN1, KYNU, LACTB2, LAMA3, LAP3, LCN2, LCP1, LGALS3BP, LMO7, LTV1, LYAR, MAOA, MAPRE1, MARCKS, MDC1, MDN1, MED4, MICALL1, MISP, MLKL, MOCS3, MPG, MRE11, MX1, MYD88, MYH9, MYL12A, MYOF, NDUFA13, NDUFA8, NF1, NHERF1, NIBAN1, NIP7, NNMT, NPC2, NSFL1C, NSUN5, NT5C2, OAS2, OAS3, OAT, OGFR, PALLD, PARP14, PAWR, PC, PCNA, PDCD4, PDLIM2, PDLIM5, PEA15, PFKL, PGAM5, PGLS, PHGDH, PLEC, PLSCR1, PLXNB2, PMVK, POFUT1, POLD3, PPHLN1, PPL, PPP1R13L, PRDX5, PRMT3, PSMB8, PSMB9, PSME1, PSMF1, PWP1, PXN, PYCR1, RAB11FIP1, RAB27B, RAD50, RAP2B, RBM19, RBM26, RFC1, RIGI, RNASEH2A, RNASEH2C, RPA1, RPA2, RPA3, RPF2, RPP30, RPS27L, RRAS, S100A10, S100A11, S100A7, S100A8, S100A9, SAA1, SAAL1, SAMD9, SAMHD1, SEC14L2, SERPINB5, SHTN1, SLC25A1, SLC25A4, SLC26A2, SLC27A4, SLC2A1, SLC44A2, SMTN, SORD, SPATS2L, SPRR2A, SPRYD7, SQSTM1, SRI, SRXN1, STAT1, STK4, SVIL, SYNJ2BP, TACSTD2, TAGLN, TCOF1, TECR, TFRC, TGM2, THBD, TIGAR, TMED2, TMOD3, TMSB4X, TNS4, TOM1L2, TP63, TPM4, TPMT, TPP1, TRIM16, TRIM25, TRIM26, TRIP10, TRIP12, TRIP13, TRMT6, TUBA4A, TYMS, UBE2C, UBE2S, UBE3A, UCHL1, UPP1, UTP18, UTP4, VAPB, VAV2, VIM, XRN2, YWHAB, ZC3H11A
Column: mSphere.00129-19-st003.docx-0-Gene_ID; mSphere.00129-19-st003.docx-0-Gene_name

Paper: PMC6437273
